Gene lists read by software from the paper's tables and supplementary files (Rummagene). Names were converted to human gene symbols, whatever the organism studied; row order is not kept.

Genes (273): ERF, RELB, MYOG, ZNF341, KLF10, ATF7, ESRRA, NFIC, ZNF317, ELF3, FOSL1, TFAP2E, GATA2, FOXP1, TCFL5, VSX1, EMX2, PGR, ATF4, TEAD2, RFX7, FOSL2, IKZF2, PRRX1, FOXF2, ZNF708, MAZ, FOXL1, TCF12, HOXA3, ZEB1, ETV1, TEAD3, MEOX1, HEY2, HOXB7, NKX6-1, NFATC4, ZNF263, PRDM1, NFYC, BNC2, NFATC3, DLX6, HOXB2, FOXK1, OSR1, SIX1, ZNF549, ZBED4, ZNF384, TCF3, ONECUT2, POU6F2, THAP1, ZBTB7A, ZNF416, PBX2, TRPS1, MLXIPL, FOXA1, MYCN, EBF3, MEIS1, TBX18, TCF7L2, PKNOX2, GABPA, BHLHE40, PAX5, HES1, MAX, FOXK2, TBX2, LHX6, OSR2, OVOL2, ZKSCAN1, PITX1, ASCL1, VAX1, FOXH1, FLI1, JDP2, PDX1, ZNF784, ZBTB11, KLF2, HLF, HOXB3, SOX4, BCL6B, GATA6, MZF1, SCRT2, HAND2, JUND, ZBTB26, ETV7, MSX1, BACH1, FOXC1, HOXD3, TBX5, ZNF24, TBX3, EBF1, NFIA, TEAD1, CDX2, LHX2, E2F8, FEZF2, HOXB9, EHF, HINFP, ZNF417, HNF4G, ZNF331, BATF3, ELK4, PITX2, TCF21, ZNF281, MEIS3, MXI1, FOXC2, MYB, PATZ1, MSANTD3, ZBTB12, HOXC4, ZNF528, TEAD4, FOXA2, NR2C1, KLF4, MGA, TBX1, MEF2C, TCF7, RUNX3, CEBPA, ZNF257, EOMES, ZNF770, CUX2, ZNF35, SREBF1, ZBTB14, TFEB, SP4, NR4A1, GATA5, KLF15, KLF6, SP1, ETV2, GFI1, STAT3, SOX13, SP2, BCL11A, NFIL3, HOXB13, ZNF148, TBX15, ZNF189, SATB1, IKZF1, ZNF766, FOXA3, TFEC, CEBPD, KLF5, JUN, RELA, ELF1, PBX3, SNAI2, HMBOX1, GMEB2, PLAGL2, SMAD3, FOXP2, SNAI3, TCF4, POU5F1, ONECUT1, IRF6, NFIX, CREB3L4, LBX2, EVX2, BARX1, E2F6, ZNF768, CREB1, KLF9, SPIB, PKNOX1, ETV3, ZNF652, HES6, ZNF140, ZBED2, CEBPB, ZKSCAN5, MNX1, ZNF460, RORA, HOXA2, SPIC, MAFK, SNAI1, BATF, CLOCK, CTCFL, EVX1, NR2F2, REL, ETV6, POU2F1, ETS1, KLF16, MEIS2, SOX18, FOXS1, VAX2, SOX9, CTCF, FOXO6, ZBTB6, KLF12, MEOX2, SOX8, MNT, HNF4A, HOXD8, ZNF8, VEZF1, ZNF740, ARNT2, KLF7, ETV5, FOS, USF1, HIF1A, HIC2, FOXP4, RORC, PBX1, NR1I3, GRHL2, FOXN3, RBPJ, GATA4, MYC, FOXG1, RORB, TFDP1, NFYA, ZNF354C, NR4A2, ISL2, ZSCAN21, STAT1, HOXB4, ZNF692, SOX10, ZBTB24, SREBF2, SP5
Column: 13148_2025_1945_MOESM2_ESM.xlsx-11-Unnamed_2

Genes (329): HOXB2, ARNT2, MNT, MGA, MSC, KLF16, POU6F2, POU5F1, DMRTC2, HOXB9, ZNF460, POU4F1, FOXF2, KLF5, TBX15, REST, HOXB6, MAFK, E2F8, LHX6, TEF, KLF3, HOXA2, ZNF770, PKNOX2, NR1I3, NFIC, KLF2, ZNF768, NFATC3, SREBF2, ZNF281, KLF11, MITF, EMX2, RREB1, PGR, FOXH1, FOSL1, ZNF784, PITX1, ZNF416, ZBTB11, FOXA3, SMAD5, SP4, PAX5, MYB, ZBED2, ZNF35, HNF4G, NFYC, MAX, ETS1, HAND2, ZNF528, MSANTD3, CTCFL, SCRT2, BACH2, SP2, ELF1, ATF4, IRF6, SNAI3, BATF, IKZF1, ZNF740, ZNF558, ZNF263, ASCL1, ZNF24, MEF2C, RELB, TBX2, BHLHE22, ZNF692, ONECUT1, TCF7, JDP2, RFX3, RUNX3, MZF1, MLX, PBX2, OSR2, PDX1, PBX3, ELF2, SOX18, ZNF549, MEOX1, HOXD8, HIC2, BARX2, BNC2, VAX1, DMRTA1, ZNF341, ETV5, NFYB, TEAD2, SP5, ETV4, ISX, FOXP4, BATF3, TRPS1, MEIS1, JUN, ETV7, ZNF140, HOXB4, ATOH7, TFAP2B, NR1I2, FOXA2, SPIC, SREBF1, TEAD1, ETS2, EBF3, ZBTB6, ZNF708, MSX1, PRDM1, MAFF, NR2C1, KLF15, ZNF8, ONECUT2, KLF6, ELF3, MAZ, ZBTB26, SNAI1, GATA6, HOXB7, KLF9, RBPJ, NFIX, SOX4, PBX1, HIF1A, STAT3, ETV2, RORB, LHX2, E2F6, ZKSCAN5, STAT1, ZNF189, ZSCAN21, ZBTB12, MLXIPL, SOX10, ZNF354C, TBX3, ZBTB14, TEAD4, TEAD3, ZNF384, ZBTB24, EOMES, MXI1, MEIS2, USF1, ATF7, POU2F1, CLOCK, FOXA1, PITX2, FEZF2, GBX1, NFIA, TBX1, TCF21, GATA4, HINFP, ZNF16, MNX1, CREM, TCFL5, SP3, FOSL2, ZNF652, OSR1, ZNF610, HES1, OVOL2, SIX1, LBX2, TFCP2, GFI1, FOXC1, FOS, CTCF, SOX2, ZNF701, ATF2, ETV1, POU5F1B, JUND, MYF6, BARX1, EPAS1, KLF10, FOXK1, GMEB2, BCL11A, FOXG1, KLF4, SMAD3, TCF12, SNAI2, NR4A1, PLAGL2, SP1, TCF7L2, ZBTB7A, PRRX1, DBP, NR2F2, ELK4, TFEC, TFAP2E, FOXO6, GABPA, HEY2, SOX8, FOXS1, ZBED4, EHF, SATB1, ZNF257, NFATC4, FLI1, HES6, ZKSCAN1, MYCN, IKZF2, CDX2, MEF2A, PLAG1, CREB1, ZNF417, VSX1, PATZ1, THRB, FOXC2, NFYA, MEOX2, HOXB3, ZNF317, MEIS3, NR4A2, ZBTB7B, BCL6B, CEBPA, VEZF1, ERF, EBF1, RFX7, RORC, PKNOX1, MYOG, SOX13, ETV6, EVX2, GATA5, ZNF211, ZNF524, FOXP2, EVX1, GATA2, NFIB, BHLHE41, RORA, HOXC4, TBX5, TFEB, DLX6, RELA, FOXP1, REL, TBX18, CREB3L4, BACH1, ZNF331, SPIB, FOXK2, LMX1B, ZNF680, TFDP1, ELK3, SOX9, KLF12, KLF7, HLF, ETV3, TCF4, HOXB13, ZFP14, HOXD3, FOXL1, THAP1, ISL2, ZNF766, GRHL2, MYC, HMBOX1, NKX6-1, RUNX2, EGR2, TCF3, XBP1, FOXN3, ZNF682, ZNF93, BHLHE40, NFIL3, CUX2, ESRRA, CEBPD, VAX2, CEBPB, ZNF148, ZEB1, HOXA3
Column: 13148_2025_1945_MOESM2_ESM.xlsx-12-Unnamed_2

Genes (576): SNAI3, SKI, ETV3, LEF1, TCF7L1, ZNF454, ZNF169, TRAFD1, RBPJ, NFAT5, SOX4, MEOX1, ZNF548, BCL6, ATF7, PPARA, CEBPD, PRDM1, MAFB, ESR1, ZNF33B, ZNF280D, LCORL, MYC, ZNF280B, HNF1A, ZNF599, CREBZF, EGR3, PLAGL2, ZNF431, KLF7, EBF1, ZNF257, ZNF71, TEAD4, PBX4, IRF1, ZBTB2, ZBTB46, ELK3, MEOX2, ZBTB16, HMGA1, GLMP, ZNF609, AEBP1, MXI1, ZNF366, ZNF782, ZNF506, PLAGL1, ELF3, SMYD3, ZFP28, ZNF496, ZNF585B, HOXD3, USF3, GLI1, ZNF775, ZNF93, ZNF468, ZNF148, ZNF654, PDX1, ZFP1, SP5, ZIC1, MLXIPL, AHCTF1, ZBTB24, DMTF1, ZBTB14, PRDM16, FOXO6, ZNF3, ZNF302, ZNF365, STAT3, ZNF850, SOX5, ZNF383, IKZF2, ZNF217, ZNF512, ZNF608, RFX4, MZF1, ZNF730, ZNF277, MYB, ZNF233, ZNF429, ZNF439, OVOL2, SGSM2, HHEX, PAX5, ZNF202, ETV6, ONECUT2, GLIS2, TBX6, ZNF554, RXRB, ZNF423, ZNF200, HOXA2, UBP1, ZNF792, ZNF281, ATF5, ZNF442, ZSCAN20, DNMT1, ZSCAN21, FOXA1, ZNF101, ZNF264, STAT4, NR3C2, ZNF641, FOXA2, ZNF697, ZNF615, ZBTB44, NR1I2, ZBTB8A, MYRF, CREBL2, TCFL5, POU4F1, ZIK1, GPBP1, SPIC, POGK, FOXL1, SLC2A4RG, ZNF710, TFDP2, ZFP30, E2F3, GLIS3, ZNF415, RBSN, HIC1, ZHX1, ZFP69B, NCOA3, GLI2, POU6F2, TET1, ZNF136, ZEB1, TEAD1, ONECUT1, PRDM5, NR2F6, BHLHA15, ZNF511, FOXF2, BMAL1, NCOA2, ZNF276, SMAD1, CEBPZ, CREB3L4, ZNF880, PRDM2, HNF4G, ZNF208, TGIF1, NFYC, E2F2, ZBTB7B, TCF3, GRHL1, SOX18, ZNF483, MAFK, ETV4, CREB3L1, MAF, IKZF4, SOX17, FOXC1, TBX2, FOXJ1, ARNT2, ETV1, KLF4, CXXC5, ZKSCAN2, NR1I3, ZNF703, BCL11A, TET3, ZNF24, ZBTB40, EPAS1, KLF2, HEYL, ATOH7, THYN1, MEIS1, STAT5A, ZFHX4, HNF1B, ZNF652, E2F7, SOX8, FOXQ1, THRA, L3MBTL1, MSX1, FOXP2, MAFF, ST18, EBF4, ZBED3, THRB, SNAPC5, ZNF469, ZNF287, NFX1, CXXC4, VENTX, ZNF30, ZNF518B, TCF4, POU2F2, E2F1, MBD2, CSRNP3, GATA5, MTERF2, RFX2, HINFP, HOXC4, RELB, ZNF426, ZBTB5, NFKB2, PHF19, IRF8, NPAS1, SOX9, ESRRG, KDM5B, AKNA, CXXC1, MSANTD3, SOX6, ZNF8, ZNF761, HIF3A, ATMIN, GATA2, ZNF669, SPI1, ZFP90, ZNF382, ZNF665, ZBTB20, MEIS3, ZNF26, ZNF714, WIZ, YBX3, ZNF251, ZNF70, FOSL1, ZNF417, ZNF736, SNAI2, ZNF395, HIVEP2, ZNF776, IRF3, ZSCAN30, ZNF132, ZNF684, ZBED6, ZNF224, ZBTB10, MECOM, TEAD2, SETDB2, ZNF785, GABPA, JDP2, ZNF549, ZNF35, ZNF845, ZNF546, ZNF727, PKNOX2, ZNF728, HOXB3, ZNF83, HIVEP3, ZNF135, ZNF766, ZBED5, ZNF207, HEY2, ZNF250, HAND2, ZNF341, ZNF562, NFE2L2, KAT7, ZNF493, MYCL, BATF, ZNF32, ZNF571, TBX15, HIF1A, ZFP62, IKZF5, SCML4, HOMEZ, BMAL2, IRF9, PRDM15, TF, ZGLP1, PBX1, TSHZ3, MSC, ZNF566, ZNF552, ARNT, ZNF680, PURA, AKAP8L, ZNF747, SALL4, RBAK, ZNF329, ETS1, ZNF585A, ZNF577, PEG3, VSX1, HSF1, BCL11B, ETV5, ETV2, ZNF80, NFE2L3, ZNF607, VDR, SP140, LHX6, TAL1, IKZF1, NR6A1, ZSCAN22, HLF, TET2, DMRTA1, ZNF770, ZNF296, NR1H3, TFEB, ZNF610, ZFHX2, RUNX1, ZKSCAN1, GRHL2, PRDM4, TRERF1, GMEB1, RFX3, SP100, OSR1, ZNF430, ZNF512B, HOXD8, ZSCAN9, NR2C2, XBP1, MNX1, MITF, NR2F2, ZBED2, ZXDC, DZIP1, SNAI1, RXRA, NR2C1, HLX, FOXF1, HOXA3, VAX2, MSANTD4, ZNF22, RARG, ZNF43, ZNF462, ISL2, GTF2I, ZNF14, BATF3, ZNF846, RORA, GLIS1, ZNF320, ZNF699, FLI1, TIGD2, ZNF419, ZNF836, CDC5L, ZNF532, PLAG1, YY1, ZNF707, ZNF597, BHLHE22, IKZF3, TTF1, HOXB2, ZNF611, ZNF816, PCGF6, GTF3A, ZNF316, EBF3, RUNX3, CASZ1, SCMH1, IRF6, ZHX3, NR3C1, FOXN3, ZNF337, TFDP1, ZNF800, GLI3, RORC, JRK, ZNF618, TBX20, MYBL1, NFIC, ZNF589, SMAD4, ZBTB18, NRF1, KLF3, MAFG, ZNF529, FOXS1, DPF3, ZNF746, POU5F2, HES4, CSRNP2, ZNF831, RAG1, SP3, RORB, CREB1, E2F6, PROX1, TBX3, TBX1, SP110, L3MBTL4, SMAD3, LYL1, LBX2, ZNF333, NR1H4, ELK4, ZNF117, KMT2A, ZFP3, NFIA, KLF6, RARB, ZSCAN23, ZNF587, ZBTB38, TSHZ2, ZNF268, MYRFL, ZNF888, CBX2, EOMES, PRRX1, ZNF215, ZNF444, CREB5, SMAD9, KLF12, RUNX2, STAT1, MAX, ZNF143, GTF2B, ZFAT, NR5A2, L3MBTL3, ZNF619, NFKB1, ZNF827, ZBTB48, HMBOX1, ZNF487, ZNF66, TBX19, ZNF385B, ARID5B, OVOL1, ARID3C, GATA6, ZNF16, ZNF324, MXD3, ZEB2, ZNF18, NR2E1, BCL6B, BNC2, ZNF343, NFATC1, JUNB, BHLHE41, ZNF551, ARHGAP35, ZNF544, SETBP1, ZNF783, PHF20, ZNF300, GRHL3, GATAD2A, FOXC2, YBX2, PRDM6, ZNF286A, ZNF580, ZNF326, JUN, ZNF239, E2F8, FOXN2, ZBTB47, ZNF263, PAX2, HMGN3, TCF21, ETV7, KLF13, ZBTB34, IRF5, ZBTB4, ZNF683, EHF, FOXJ3, ZNF354A, CHCHD3, REPIN1, SREBF1, ATOH8, GTF2IRD1, TWIST2, CPEB1, MLXIP, NFATC4, ZNF519
Column: 13148_2025_1945_MOESM2_ESM.xlsx-13-Supplementary_Table_13_Weighted_probability_enrichment_for_MASLD-based_analysis

Genes (680): TET1, NFIX, KLF7, ZNF512B, HEY2, MAFG, GRHL1, ZNF320, ZNF562, FOXC1, CREB1, MZF1, ZNF341, RARB, MYB, POU4F1, SOX13, JUN, FIZ1, ZFHX4, YBX2, CIC, ONECUT2, RXRA, ZNF552, CC2D1A, ZNF618, ZNF385B, ZSCAN9, ZNF335, ETS2, NFIA, ZNF66, TBX3, ZNF710, GLI3, ZNF473, ZNF264, PRDM8, TSHZ3, ZNF783, ZFP69B, ZNF143, HMGN3, ZNF366, FOXN2, MECOM, ZBED5, ZNF611, NCOA2, ZFP41, ZNF70, NR1I2, ZNF517, ZSCAN29, ZFPM2, ZNF316, NPAS1, ZNF431, IKZF4, SREBF2, RREB1, MTERF4, ZNF684, ZXDC, KLF4, ZNF296, ZNF276, ZNF785, ZBTB38, CDC5L, CEBPZ, PRDM1, SMAD3, ZNF793, ZNF280D, TCFL5, ELF2, ZNF426, GATAD2A, ZNF135, THYN1, ZNF529, MLXIP, ZNF746, PRRX1, MAFF, ZNF641, ZNF546, MXD1, HLX, ZNF491, ZNF678, ZNF846, OVOL1, SOX5, ZNF860, ZNF300, VDR, ZNF699, FOXJ3, ATF5, STAT5A, TCF7L1, TEAD4, ZNF260, NR2E1, TFDP2, GTF2IRD2B, ZNF454, HNF1A, E2F7, ZBTB5, BCL11B, ZNF816, ZNF24, ZNF214, ZNF609, RUNX1, REST, AHCTF1, ETV3, TFEB, ZNF268, BHLHA15, FLI1, FOXP2, ZNF776, ZNF93, REPIN1, JUNB, ATOH8, ANKZF1, NFYC, HIF3A, YY1, SOX6, ZNF277, ARID3C, THAP6, ELK4, HIC1, SNAI2, HES1, MYRFL, HLF, ZNF71, JDP2, SCML4, HOXB4, CREBZF, ZNF789, ZNF281, ZNF549, EVX1, TET2, ZNF800, ETV5, ZNF519, ZBTB20, FOXF2, PHF20, GLIS3, BCL6, ZNF468, MITF, ZNF469, EPAS1, ELK3, NR5A2, ZNF287, IRF8, ZBTB46, ZKSCAN2, AKNA, ZNF326, CEBPG, GRHL2, ZNF302, VEZF1, ETV4, IKZF1, ZNF619, ZFP62, ZBTB40, ARNT, SP3, MBNL2, ZNF594, MNX1, ZNF133, HMBOX1, POU5F2, L3MBTL1, ZNF614, CREB3L1, MSANTD4, ZNF257, ZNF365, NFIC, THRB, SKI, GPBP1, MYRF, SETDB2, FOXS1, ZNF333, ZNF19, NRF1, ARNT2, ZNF254, ZGLP1, ESRRG, LYL1, ZNF615, TAL1, SNAI3, ETV6, TBX2, RELB, ZNF730, GLI2, FOXK1, ZNF83, ZNF181, CBX2, ZNF382, TCF3, GTF2B, TTF1, E2F1, GLIS1, NFAT5, MYNN, ZNF736, ZNF589, ZNF18, ZNF654, NFATC4, GTF2I, MYC, ZSCAN22, KLF6, EHF, FEZF2, SPIB, ZNF841, KDM5B, ZNF532, MEOX2, ZNF445, HSF1, ZNF462, L3MBTL4, EBF3, FLYWCH1, CXXC4, ZBTB34, NFKB2, TCF21, ZNF575, MSC, HHEX, ZBTB10, ZIC1, HOXD8, ZNF571, ISL2, ESR1, ZBTB39, SLC2A4RG, ZNF32, ZNF584, GATA5, HINFP, ZBTB48, EBF4, TBX19, IRF5, IRF3, AEBP1, ARHGAP35, HOXD3, ZNF704, PRDM16, ZNF836, ATF1, ZFP28, DOT1L, SETBP1, ZSCAN23, MSANTD1, PCGF6, TSHZ2, VENTX, ZBTB24, POU2AF1, RORA, ZNF444, ELF3, ZNF771, TF, ZNF395, KLF3, LCORL, TBX20, TFCP2, ZBTB4, GATA2, TEAD2, SALL1, SP100, ZNF714, FOXF1, ZNF117, SALL4, KDM2B, RFX4, GLMP, TRPS1, LIN54, RXRB, NFKB1, XBP1, HOXA2, HIVEP3, SPIC, SMAD4, PAX2, ZNF354A, POGK, HOXA3, LHX6, ZNF100, ZNF493, ZNF775, TMF1, CUX2, DNMT1, ZEB1, MXI1, ZNF263, ZSCAN21, POU6F2, ZNF101, ZNF652, ZNF487, BCL11A, ZNF672, CXXC5, ZNF558, CAMTA2, BATF3, ZNF43, ZFP30, ZNF554, ZNF30, NFE2L1, ZNF747, GABPA, ZNF551, PDX1, PA2G4, LEF1, VAX2, CEBPB, FOXQ1, ZNF208, YBX3, ZNF697, SP140, ZNF592, ZNF33A, ZNF215, ZBTB37, ZNF219, PGR, TBX6, ZNF423, SOX8, RBAK, ZSCAN30, ZNF512, ZBTB14, ZBTB18, ZNF266, ZNF280B, PLAGL1, PRDM5, PRDM6, ZNF80, BNC2, SMYD3, SETDB1, ZNF224, RFX5, ZFP90, ZNF496, ZNF92, ZNF770, IKZF2, HOXB2, ZNF703, STAT1, SOX17, ZNF428, PLSCR1, ZFAT, NR3C2, ZNF200, CSRNP2, HOMEZ, RUNX3, JRK, ZNF8, DPF3, PLAGL2, TCF7, NFE2L2, ZFP3, CHCHD3, ZBED2, MEIS1, ZNF629, ZNF3, ZNF14, ZFP1, CXXC1, HNF4G, ZNF577, FOXM1, RUNX2, ZNF442, NR1H4, ST18, SPI1, IRF1, HES4, ZNF784, HMGA1, ZNF286A, ZHX3, BBX, TCF4, IKZF5, ZNF107, FOXL1, ZNF727, FOXA2, HBP1, ZNF439, ZNF827, TRAFD1, SGSM2, FOSL1, GATA6, ZNF585A, ZNF267, ZHX2, ZNF677, ZNF599, ZNF239, ZNF35, MYBL1, ZBED6, SOX9, KLF13, ZNF148, AHR, ZNF383, TOPORS, ZNF782, TET3, DMTF1, ZIK1, TRERF1, ZNF319, ZNF213, SOX18, ZNF217, ZNF329, ZNF544, ZNF728, ZNF16, SNAI1, CREB5, PBX4, ZNF250, MSANTD3, ZNF829, FOXO6, ZNF483, STAT4, ZNF764, ZBTB7B, E2F3, ZBTB44, EBF1, CASZ1, IRF6, L3MBTL3, ZNF251, RORB, POU2F2, MYCL, ZNF573, E2F2, DZIP1, ZNF233, DRAP1, ZNF624, ZNF85, KDM2A, ZFHX3, THRA, BATF, ZHX1, GTF3A, ZNF90, ZNF581, CCDC17, TGIF1, PURA, KLF11, E2F6, LBX2, MLXIPL, PKNOX2, KLF12, ZNF417, ZNF419, PRDM2, RAG1, CSRNP3, ZNF518B, PRDM4, PBX1, ZNF429, SMAD1, CEBPD, GMEB1, NFATC1, E2F8, PRDM15, ZNF22, ZNF124, ZSCAN20, ZNF391, KLF17, ATF7, ZNF34, NR3C1, ZSCAN25, ZNF324, DMRTA1, RORC, ZNF845, ZBTB16, ZNF154, NFE2L3, ZFP37, ZKSCAN1, HEYL, ZBTB21, SREBF1, HIF1A, HOXB3, MAZ, ZNF207, ZNF598, BHLHE41, USF3, CREBL2, MEOX1, FOXA1, TP73, ZNF343, VSX1, SP4, ZNF780B, HOXC4, ZNF717, ZNF33B, NR1I3, PLAG1, EGR2, NR2F6, PPARA, HNF4A, ZNF337, MAX, ATF6, ZNF597, NR6A1, CREB3L4, RBPJ, SMAD9, ZNF865, GLIS2, ZNF680, MBD2, NR2F2, NFX1, ZFHX2, KLF2, PROX1, CGGBP1, BHLHE22, NR1H3, IRF9, ZNF607, ZNF506, GATA4, BCL6B, ZNF578, OVOL2, THAP9, ONECUT1, MTERF2, ZNF766, ZNF526, IKZF3, MEIS3, ZNF888, SOX4, ZNF792, NR2F1, TSC22D1, ZBTB47, EGR3, HNF1B, ZNF880, ZEB2, TGIF2, ETV1, MEIS2, HAND2, ZNF610, TBX15, OSR1, PEG3, ZNF521, UBP1, NR2C1, FOXJ1, MAFK, ZNF430, ZNF665, ATOH7, CPEB1, MSX1, GTF2IRD1, ARID5B, SP110, RBSN, HMG20A, RFX3, FOXN3, PHF19, GLI1, BMAL2, SP5, TWIST2, TBX1, ZBTB8A, ZNF318, GRHL3, ZKSCAN5, ZNF511, SCMH1, AKAP8, ZNF169, FOXC2, ZNF850, KLF15, STAT3, ZNF408, GLYR1, ZNF707, BMAL1
Column: 13148_2025_1945_MOESM2_ESM.xlsx-14-Supplementary_Table_14_Weighted_probability_enrichment_for_EAA-based_analysis

Genes (1105): JAZF1, NME2, GLIS3, ZNF146, CUX1, DMRTA1, ZBTB7B, FOXC2, ZKSCAN8, PHF20, ZNF621, ZNF300, ZNF318, ST18, RARA, NFE2L3, KDM2B, CAMTA1, IKZF2, FOXA2, DEAF1, SMAD3, ZNF335, SGSM2, SREBF2, ZNF800, CDC5L, ZNF248, ZBTB16, ETV6, CREBL2, TP73, CCDC17, ZNF439, ZNF404, EOMES, ZNF142, SOX9, PGR, ZNF324B, ZEB1, SETDB1, GLI2, CEBPG, ATMIN, GABPA, HNF4A, RUNX3, REL, ZNF566, CHAMP1, ZBTB18, ZNF8, TRAFD1, ZNF282, ZNF66, EHF, LIN28B, ZNF710, ZNF233, ZHX3, ZNF200, ATF6, GMEB2, ZNF69, HOXD3, ZKSCAN5, ZNF441, ZNF440, ZFHX3, ZBTB24, ZNF22, ZNF496, MEOX1, ZNF366, SLC2A4RG, ZNF799, KCMF1, HMG20B, ZNF469, BARX2, ZNF260, TP53, ZNF516, ZNF408, ZNF683, EEA1, ZNF493, ZBED5, TEAD2, ZNF549, BCL6B, ZNF696, MECOM, REPIN1, ZBTB44, ZNF512B, TBX19, ZBTB43, EPAS1, SP140, ZNF785, ZBED11, LBX2, TBPL1, ZFP14, DMRTC2, ZNF583, ZNF497, MEF2D, E4F1, ZFP1, MAF, PEG3, NFX1, THAP7, ZNF26, ZNF234, BMAL1, ZNF653, SMAD1, FEZF2, NPAS2, DPF3, ZBTB5, ZBTB2, CENPT, ZNF786, MYSM1, NR1D2, EBF1, ZHX2, ZNF816, LYL1, SIX1, ZNF708, ZC3H8, HLF, ZNF148, MYB, USF3, ZXDC, ZNF821, ZNF730, GATAD2A, ZNF677, ETV1, MITF, KLF13, SOX11, KDM5B, VAX1, UBP1, TAL1, FBXL19, ZNF75A, ZNF90, ZNF846, ZNF224, MAFG, STAT5A, PBX2, ZFPM1, MBD1, E2F2, PROX1, GTF2IRD1, ZNF780B, KLF10, ZNF528, GPBP1, NFIB, ZNF585A, ZBTB48, ZBTB47, CREB3L1, FOXA3, TRPS1, BMAL2, ZBED6, SOX18, ZNF205, ZNF354B, GATA4, SMAD5, RUNX1, FOXJ2, ZNF280B, TET1, NFIC, GLMP, SCML4, KLF9, NR1H3, ZNF25, NAIF1, ZNF212, PREB, ZNF32, ZNF316, THAP9, ZNF274, MYC, ZNF616, PITX1, YBX1, L3MBTL4, SNAI1, MEIS2, ZFAT, ZBED4, ZBTB1, ATF3, NFIA, WIZ, FOXO3, BHLHE22, CGGBP1, ZNF132, PRDM10, LIN54, KLF12, RREB1, SOX13, ZNF121, ZSCAN18, LHX2, PAX7, NR2C2, RARB, ESR1, ZNF691, TFDP1, ZNF320, ZNF141, ZNF395, IRF5, ZNF257, DNTTIP1, ZNF639, PRR12, TIGD7, MYF6, ZNF532, TEF, RELA, ZNF417, RELB, TWIST2, ZKSCAN2, ZNF14, ZSCAN23, HINFP, ZNF19, ZNF83, PRDM15, L3MBTL1, CEBPB, VSX1, THAP11, GLYR1, ZNF791, ZNF543, FOXF2, VENTX, KLF16, ZBTB25, FOXG1, ZNF597, KLF4, ZNF793, NR2F6, ATF6B, ZBTB38, FOXN2, MYRF, ZNF419, ZNF740, ZNF454, ZNF302, KMT2B, ZNF101, ZNF611, EGR2, ETS2, ZNF239, ZNF845, MYNN, LHX6, ZIK1, ZNF529, ZNF217, ZNF35, TBX15, NR3C2, CREBZF, BARX1, ZNF550, RBPJ, ZNF18, ZNF365, CXXC4, ZNF10, AHR, SPI1, ZNF93, ZNF445, ZNF551, RFX2, ERF, BATF3, ZNF80, OSR2, PITX2, ZNF555, NR2E1, POU2AF1, THRB, ZNF584, ZNF416, ZNF831, ZEB2, ZNF669, MAX, TCF21, HEY2, GTF2I, HNF1B, IKZF3, ZNF76, ZNF71, ATF4, TERF1, ANHX, TCF7L2, ZNF587B, MXD4, EBF4, ZNF736, BCL11A, PCGF6, HSF5, ZNF140, ZNF768, ZNF160, ETV3, ESRRG, MSANTD1, BBX, ZNF235, E2F4, OSR1, ZBTB17, ZNF473, ZNF3, ZNF319, ZNF343, ZBTB21, NFE2L2, SMAD9, ATF1, CBX2, SPEN, PRDM4, MSANTD4, VDR, ZNF391, ZNF117, BAZ2A, PLAGL1, FOXL1, RORA, ZNF841, ZNF598, FOXJ1, SNAI3, POU2F2, ZNF706, TIGD2, ZNF418, PAX9, ZNF704, MYBL1, MLX, ZNF138, IRF3, ZNF780A, ZNF548, HES4, ZNF30, EBF2, ZNF614, MEOX2, STAT1, PHF21A, SPIB, GATA6, ZSCAN20, ZNF668, PURB, CAMTA2, ZNF610, ZNF850, L3MBTL3, ZSCAN30, THAP2, GTF2IRD2B, THAP3, ZNF519, REST, ZNF211, ZNF268, ZNF133, STAT5B, ZBED3, ZBTB41, MEF2A, ZNF554, ZNF775, ZNF707, MSANTD3, NFIX, TIGD5, TCF7L1, ZNF213, FOXO1, ZNF837, PAX3, HOXA2, TERF2, SMAD4, ZBTB14, IRF2, MEIS1, ZNF383, ZNF777, HMGA1, THRA, HLX, ZNF526, AEBP2, ZNF580, HIVEP1, CPEB1, ZNF501, TCF7, SETDB2, ZNF394, SP110, TCF12, JUNB, POU4F1, MYPOP, ZNF507, CREB3, FOXP2, MSC, FOXJ3, HIF3A, MYBL2, ZNF226, MTERF2, ZNF562, ZNF823, ZBTB7A, ZNF575, FOXQ1, NFATC2, ZBTB3, USF1, CSRNP2, KLF3, ZNF23, MAFB, SKIL, ASH1L, MGA, SOX8, ZNF606, ZNF776, TEAD1, HOMEZ, TFAP2D, TOPORS, ZNF783, ZNF789, JUND, GPBP1L1, ISL2, TFDP2, ZSCAN5A, NFXL1, ZNF189, ZFPM2, GTF3A, ZNF33B, RBAK, NR1I3, ZNF281, CHCHD3, GZF1, NFATC4, HIVEP3, ZNF263, BPTF, ZNF853, ZNF442, TSHZ2, FOXN1, ZFP91, ZSCAN21, ZNF563, GLI1, PRDM16, CREB3L3, ZNF236, SNAPC5, NR2F2, ZNF589, NHLH2, ZNF296, SNAPC2, ZNF135, AKAP8L, POGK, ZBTB20, MAFK, ZNF836, ZNF347, E2F3, ZBTB34, SIX5, ZNF880, ZNF701, TSHZ3, HOXC6, MXD1, CREB5, ZNF382, AHCTF1, HMGN3, ZFP28, ZNF467, MYCL, NR5A2, FOXK1, TFEC, VAX2, ELF3, HEYL, MSX1, FOXP4, ZNF429, ZBTB10, JDP2, MLXIP, ZNF662, ZGLP1, SCMH1, STAT6, ZNF487, PIN1, CREB3L2, ZNF764, ZNF444, NFKB2, ZNF771, ZNF91, ZNF787, ZNF784, ZNF770, TIGD1, ZNF608, RAG1, ZNF410, ZNF484, PRDM1, ZFP30, EGR1, GLIS2, ZBED2, TSC22D1, ZNF143, ETV4, TTF1, BCL6, PATZ1, ZNF585B, HOXB4, ZNF586, ZNF865, MAFF, FOSL1, ZBTB11, ZNF544, ZIC1, ATF7, ZNF430, ZFP64, ZNF124, ZSCAN2, TBX20, SP140L, GTF2B, CARF, NPAS1, ARNT, PLSCR1, NFIL3, NR4A3, ZNF676, TET3, NCOA1, CEBPA, ZNF446, ZNF253, ZNF326, NR1H4, DRAP1, PHF1, ZFP62, MLXIPL, ATF2, ZBTB6, ZNF746, ELF1, FOXP1, ZSCAN25, ZNF385B, HBP1, FOXK2, RARG, FOXN4, ZNF790, ZNF678, ZNF558, SCRT2, ZNF44, FOXM1, KAT7, SON, ZNF689, ZBTB22, ZNF684, GLI4, XBP1, ZNF7, ZNF665, KLF2, MZF1, ZNF107, THAP4, ZNF525, ZNF471, HES6, ZNF425, SP5, ZNF227, NFYC, POU5F2, MYT1, ZSCAN26, ZNF354A, EVX2, TEAD3, ZNF727, ZNF48, LIN28A, PBX4, ZNF24, ZNF195, TBX3, ZNF85, ZBTB8A, ZNF561, TCF4, AKAP8, NR2F1, ZNF329, ZNF627, STAT4, EVX1, ZNF511, SOX12, HHEX, TBX2, ZNF646, SP2, RXRA, RFX1, BATF2, HMG20A, GATAD2B, ZNF202, ZNF423, SMYD3, GLIS1, BATF, PA2G4, GRHL1, ZNF385A, TCF3, ZNF518B, IRF8, IRF1, HIC2, ZNF629, PAX2, TSHZ1, ZNF761, TMF1, FOXA1, PPARA, ZNF500, ZNF250, ZNF644, ZNF609, ZBTB4, ZNF808, NR1D1, PROP1, ESRRA, DR1, ZNF266, NFAT5, POU6F2, DZIP1, HOXC10, ZSCAN22, SP1, TGIF1, FOXI2, CTCF, ZSCAN12, VEZF1, E2F1, ZNF660, FOXC1, BNC2, ZNF592, DMTF1, NFYA, SP100, AHDC1, MBD4, SKI, HES1, LMX1B, RXRB, ZNF264, ZNF728, RFX5, ZNF654, ZNF462, HOXA3, MYOG, EGR3, PBX1, OVOL1, HOXB3, RFX4, SP3, IKZF4, PRRX1, ZNF721, NRF1, ZNF251, ARHGAP35, NR6A1, TFAP2B, ZNF587, JRK, NR1I2, ZNF276, ZNF888, ZNF334, FOXS1, USF2, ARID3C, ZNF688, ATOH8, ZNF829, ZNF782, GATA2, ELK3, RBSN, NCOA2, ZNF215, MBD2, ZNF607, GFI1, ZNF703, ZFHX4, ZNF573, ZFP69B, ETV2, ZKSCAN4, HIF1A, GRHL3, ZNF367, SATB1, CEBPZ, ZNF687, HOXB2, ZNF641, ZNF354C, E2F6, LHX1, FOXN3, MXI1, PKNOX2, BACH2, HOXC4, ZFHX2, ONECUT1, MNX1, ZNF100, ZNF34, ZNF747, SNAI2, PRDM6, SPIC, ETV7, ZNF624, ZNF470, THAP8, XPA, IRF6, NOBOX, TF, ZNF33A, TBX6, KDM2A, ZNF778, PBX3, TCFL5, ZNF518A, DBP, MYRFL, TEAD4, NFKB1, IRF4, HOXC12, ZNF714, REXO4, IRF7, ZNF581, ADNP2, ZNF283, STAT3, TGIF2, IKZF5, ZNF219, LCOR, SNAPC4, ETS1, KLF15, EBF3, ZNF428, POU2F1, ZNF618, BHLHE41, ZNF415, TBX18, SALL1, ZFP37, CXXC5, YBX2, IKZF1, PRDM5, MAZ, ZNF579, KLF11, AKNA, BCL11B, PKNOX1, ZNF397, ZNF333, FLYWCH1, ZBTB26, NR2C1, TET2, ZNF827, ZNF546, ATOH7, ZNF112, ZNF697, CLOCK, PURA, CIC, GRHL2, ZNF572, ZNF517, PRMT3, DNMT1, SAFB, PAX5, ZNF700, DOT1L, ZNF337, ZNF407, ZFP3, ZNF506, ZNF207, THAP1, JRKL, RFX7, ZNF514, ZNF169, ZNF605, SALL2, NFYB, ONECUT2, ZNF574, ZNF652, ZNF692, TBX1, SOX6, ZNF483, ZNF414, ELK4, SAFB2, FIZ1, ZNF599, ZNF468, SOX17, ZNF341, BACH1, JUN, CUX2, PPARD, ZNF426, SALL4, HNF1A, CSRNP3, NR3C1, ZNF792, PDX1, ZNF655, PRDM2, CEBPD, LCORL, DDIT3, ZNF814, ZNF552, HSF1, SOX4, PHF19, KLF7, ZNF431, ARID2, PCGF2, HNF4G, ZNF699, ZNF503, ZNF451, HOXD8, WT1, ZNF280D, CREB3L4, ZKSCAN1, ZNF358, ZNF577, HAND2, CREB1, ZNF267, ZBTB45, MNT, MBNL2, ZNF154, RUNX2, ZNF84, ZNF345, NEUROD2, ZNF324, IRF9, ZNF860, ZNF594, FOXF1, ZNF16, ZNF852, ZNF717, PRDM8, ZNF214, ZNF626, KLF6, ZNF628, ZBTB39, THAP5, ZNF286A, ZNF362, SP4, ZNF136, RFX3, LEF1, CXXC1, ZNF92, MTERF4, PLAG1, ZNF510, SETBP1, RBCK1, ZNF664, ZNF480, HIVEP2, CENPB, BHLHA15, RLF, MBD6, HOXB13, FOSL2, ANKZF1, FOXO6, ZNF287, MEIS3, PAX6, CREM, ZSCAN29, THAP6, ZNF571, ZNF766, ARID3B, SOX5, TFCP2, SRCAP, ETV5, TCF20, ZGPAT, ZBTB35, NFE2L1, ZNF460, RORC, THYN1, KMT2A, ZBTB46, ZNF578, TFEB, CASZ1, STAT2, ZNF17, ZBTB40, ERG, ZNF521, ARID5A, ZNF512, ZNF208, YBX3, MTF2, ZNF619, YY1, ZNF672, ARID5B, HSF4, CSRNP1, ZNF513, ZNF277, BHLHE40, GMEB1, ZNF680, CC2D1A, ZHX1, ZNF443, ZNF540, ZBTB37, KLF17, ZNF648, HMBOX1, ZNF37A, MXD3, GLI3, NACC2, ZNF891, ZNF292, PLAGL2, DLX6, TRERF1, ZNF527, ARNT2, FLI1, ATF5, RORB, ZFP41, NCOA3, AEBP1, E2F8, ZFP90, ZNF491, KLF5, ZNF181, ELF2, SRF, HIC1, OVOL2, ZNF615, ZSCAN9, SREBF1, ZNF254, ZNF70, E2F7, ZNF43, ZNF432, GATA5, NFATC1, BAZ2B, MEF2C
Column: 13148_2025_1945_MOESM2_ESM.xlsx-15-Supplementary_Table_15_Summary_of_TF-based_analysis_in_MASLD_and_EAA_phenotype; 13148_2025_1945_MOESM2_ESM.xlsx-16-Supplementary_Table_16_Spearman_correlation_analysis_between_TF_activity_residuals_and_MASLD_stages

Paper: PMC12323057 (part 1 of 2)
